Paper: PMC12905760
Gene lists read by software from the paper's tables and supplementary files (Rummagene). Names were converted to human gene symbols, whatever the organism studied; row order is not kept.

Column: mmc2.xlsx-Table_S3-Table_S3_Statistical_analysis_of_protein_enrichment_between_the_phenotypes_The_proteins_were_filtered_to_p_0_05_Student_s_t-test_Key_FC_fold_change
Genes (1198): MTPAP ACADS ACTL6B RPL14 MT-ND3 NTPCR RCHY1 PHYHIPL PABPC1 UQCC3 PSAP PIK3C3 ABCB7 B3GALT6 KIF5C FLNC HMOX2 HINT2 HPS6 MYCBP2 SNAP25 TPM2 RBL2 NCAM1 DPYSL3 TMEM259 PAXX ZNF428 PEA15 ABCB8 METTL2B CCDC61 PTPRZ1 AGK TSFM DHX36 PPA1 CCDC90B MMAA AAK1 MIX23 HMGCS1 CHST3 FBXO7 RPL5 RNASEH2C N4BP2 SH3BP5L DRG1 SUCLG2 GSTM3 CHUK PYGL SORCS2 PIP4K2B ADPGK PDHX SEPTIN8 SPR NMNAT1 DPAGT1 CNTN1 VKORC1L1 NUBP1 SLC12A6 OPA1 GDI1 GTF3C1 STRN4 GNA12 OSBP PAFAH1B3 RETREG3 SMYD5 MYBBP1A RAB6B GLE1 DCTN1 PPP1R7 PCBP2 ACTR1A NSFL1C PRPF8 COPS6 FMC1 RALY ERP44 MSRA ATXN2 DHX9 SEC61B ANXA7 PPP2R2A NNT RBM6 SMG1 IFI16 NOC4L TEX2 LGALS3 SLC1A4 THOC7 UBE2G2 GPHN CCS ATE1 BLOC1S1 SYNCRIP PI4K2A PNPT1 CBX1 OBSL1 VAPA PPP4C ABCF2 DRAP1 STUB1 DNM1 GDI2 ABHD17A EXOSC9 DNAJC6 PIGT PRKAR2B POLR2C CLDND1 RPL19 GLRX5 ACSF3 SEPTIN10 NOM1 GLRX3 TMCC3 SYNGR2 VPS4B TUT1 GUF1 CARHSP1 SEC11C TCEA1 ALDH18A1 FMNL2 TBC1D22A HSPH1 RPL10 CAMK2B ILF3 OSCP1 SIL1 DHRS7 RASA3 NDUFB7 PPME1 EIF4A2 APC CHLSN IFT81 POLR3E HACD3 CDK11B FAM20B TCF25 PTRH1 PIGG AP1M1 ERCC1 ELP5 PPID FAH ERAP2 WDR47 MPG CYP2U1 ADGRB1 COG4 MYH14 RAB29 ATP2B4 SMS PHF5A FAM120A KPTN GET3 PLOD1 FAF1 NDUFB11 YWHAQ TMEM43 RALGAPA2 LAMA4 COL11A1 UBTF UBL5 TBCK FPGS GPRC5B ZC3H15 COX5B UTP14A DIRAS1 UGP2 RBM14 SLC7A1 SRSF5 JAK1 FSD1 AGPS SETX AASDHPPT PAK2 GOT1 LSM14A TMEM165 GSK3B GTF3C2 ATP1A3 USP5 PNN EIF4ENIF1 SUPV3L1 RER1 AIRIM WASHC5 PURB CACYBP LMCD1 DHX16 LIFR TAMM41 RPS8 SUPT16H HEXB CASTOR2 MRPL44 NUDT16L1 EEF1A1 STXBP1 PNKD TRMT2A SELENOW CDYL BTBD17 FAM89A STT3A DNMT1 MANEAL ACLY ATG13 CALB2 RPL36A MTA2 RRP9 FITM2 STMN2 NBEA KHDRBS3 GAP43 RAB43 UBE2E3 OXCT1 PMVK NACA NDUFV2 UFD1 SLC25A4 HOOK3 NUF2 ATP6V1E1 PICALM PACS1 RMND1 POLR2L RPS26 CXADR PARVA COA1 SEC16A USP7 ADAM10 CPNE1 TAOK2 SRSF7 MED23 CPS1 UBA1 CALM3 NEK1 CRB2 RPL29 CDC42 RPS23 NAXD CRIP2 NAT10 TBC1D24 ACOT7 SEC23A PLD2 TAF7 U2AF1 TUT4 AKT1 DNAJA1 IDH2 MOV10 ELOVL1 MRPS9 AGPAT3 BAX JAKMIP2 HCFC1 PDLIM5 GMPR2 SELENOH ELAVL1 AP1B1 CHMP7 CDC5L EDC3 PRPF19 SMARCA5 KRAS HNRNPA1 VPS18 CST3 PRAF2 LDB1 CD151 SMN1 FHL1 PIK3CA FARSB GBE1 TBCEL ALKBH5 KIFAP3 LRP2 ACP6 RHBDD1 GSTO1 RAB7A MANF ANXA11 SSBP3 CRYZL1 G6PD CPNE3 SAR1B INA DYNC1I2 TUBGCP6 GFM2 KIF3B PPP3CB PPP1R8 ZMYM3 PRUNE1 BABAM2 DDX1 PALM2AKAP2 CMBL NIF3L1 NDUFA3 POLR2D CAND1 TIPRL ADD2 PGM5 TAF1 LAMB1 TNPO2 ASCC2 PUF60 MAOB PRPF6 TIA1 PPP3CA ELAC2 TMA16 PGAP1 COMMD2 CAMKK2 ARL3 NUP153 OGA SNRPB2 CAMK4 CPSF6 GSK3A FDFT1 DBNL SFXN3 CCAR1 SMPD4 DCPH1 SUPT4H1 MGST3 PDS5A PAFAH1B1 AGPAT5 YKT6 PIP5K1C RPS25 TSLIG3B FAM162A DYNC1H1 EPB41L2 HNRNPAB CWC22 EEPD1 DDX6 CSK TUFM CYRIB UGGT1 POLR2I ARHGEF2 OLA1 ACTN4 TMT1A ILKAP THOC5 POLR3B CLASP2 DCTN4 MRPL12 MEIS1 THG1L PEG10 YWHAB SYNGR3 TIMM44 GNA11 HNRNPH2 MFN1 RCOR3 NRCAM INTS7 TBL3 SLC25A46 UBE2S THY1 GPATCH8 RALA FAU GHDC RPS19 NUDT3 ATAD3B SNRPC GTPBP6 DYNC1LI1 UPF3B NXF1 KCNN3 DPYSL2 TSLIG3A ITGA6 DNM3 PRIM1 MRPL37 CSTF1 CACNA2D1 PSEN1 PAPOLA WASHC4 SAC3D1 PAXBP1 DIP2C LRRC4B C3orf38 ESYT2 HECTD4 TWF1 SNRPD2 SHMT2 EMC10 CUTC H3C1 TBC1D8B CSTB URM1 SAP18 DCAKD UBE2G1 PITHD1 MED17 CNOT4 CACNG7 STK39 NONO SRSF4 HLA-B STAG2 CTCF CCT3 ALDH1L2 OXSR1 PPP1R2 TBC1D13 NUDT11 MLYCD TDRD7 NFATC2IP ATP5IF1 ARFGEF2 DESI2 NDUFB1 GPAM FEN1 MARS2 AMPH PPM1F CCPG1 CUL2 RPL8 SPG7 PSMC6 JPT2 PSMD11 BTD TOMM7 RAD50 IFT80 PPFIA2 PAPSS2 NELFB ENTPD1 LCLAT1 NUCLEOLIN IRGQ RASSF2 SART1 DUT HS2ST1 WDR70 DNAJB11 TNFAIP2 STRAP DAXX CRABP1 ITPRID2 EXOSC4 RPS15A WWOX RFC1 RPL10A PCK2 LNPK IDUA ACVR2A CEMIP2 TUBB3 RBM39 CAPN2 RPL23A POGLUT1 CTTNBP2NL PDS5B TLE4 GRB2 TTYH1 GTF2A1 ATXN10 ANKRD13A TMEM35A SCPEP1 ANKRD46 METAP2 H1-2 RUVBL1 OPLAH CTNNA2 EPHX2 ARMC10 TSR3 TTYH3 RB1CC1 SORT1 PTRHD1 RIOK3 BCS1L POLR2E SCFD2 RSU1 RGL2 MGMT ARL6IP6 SMARCA4 SMC3 COA6 C8orf82 TSPAN11 MTFR1L IFT52 SMPD1 OGDH NFIA SMAP1 HNRNPR RPS3 HDDC2 APPBP2 MDH1 GOLGA5 ACTN1 PGM2 EIF1B PRDX2 CDC37 PI4KB ARPC2 DCTN5 PSMD7 PRPF4 SKIC3 PGAM5 ELOB DHCR24 IFT27 TUBGCP2 SPAG9 STAG1 RTN4IP1 OCRL CCDC88A MTHFSD RPP30 POGK PLRG1 NECAP1 DGLUCY CDC37L1 PHF3 ZZEF1 TRIM47 PTGES2 RPS12 USP14 CNRIP1 RAB4B ATP6V1H TRIM24 C1GALT1 ISY1 LRP1 RHOB MACROH2A1 TMEM51 SND1 DHRS3 GNL3 MOB1B NT5C3A SNRPF CRMP1 PHGDH TXN2 NMT1 RAB11A CLPP GOLM1 TBCE SEMA5B MRRF RFC5 JAG1 TTC39C GDPD1 NCOR1 PPFIA1 PPP1R10 NUBPL PCF11 RAB28 MRPL40 SLC12A2 CIAPIN1 NXT2 PRPSAP2 H4C1 RABEP1 NFKB2 NAPB ACTR2 ACYP2 BPHL RBM4 RAB36 TEX10 ABCD3 LRRC40 IQGAP2 TMEM245 PTGDS MATR3 PIGS SPTLC2 CCNL1 QARS1 COPS7A LPCAT1 PUM3 PLEKHA7 DCX BCAN YWHAG GNAQ BRAT1 HAX1 SIRT3 TM9SF1 MDN1 TIMM17B HNRNPC MED22 PREPL PIGBOS1 MED8 RPS15 RPN2 DDX17 CHN1 EEF1A2 LSM7 SPATA20 CHID1 DNAJC8 KMT2C RPL27A AMFR CAMLG PDCD11 HIP1 CHMP3 NDUFAF5 NT5C2 PACSIN3 LIN7A MON2 DHX37 PYGB IK PRDM10 GRSF1 CAP2 MACROD2 IARS2 RETREG1 RAD23A HPDL PMPCA TMEM126A PLP2 SV2A MAP4K4 URB1 SACS ZNF622 TLE5 RPL17 HPX L3HYPDH LYPLA1 UBAC2 ST3GAL5 VCP RAVER1 EIF4E HDLBP PLCD1 RPL4 NARS2 TIMM9 AFG3L2 CAMK1 RUFY2 BLVRB SRGAP2 CERS6 RFT1 PNPLA8 IDH1 HEATR1 RANBP1 RBMX TSC22D3 PEPD NLE1 LGMN PTPRE DLG1 SNTB2 CEP170 ANK2 ADD3 AIF1L GATD1 ARFGEF1 PNMA2 EXOC8 TUBB TOP1 MAN1C1 LAP3 GAN RPS14 IFIT3 GAR1 MLH1 ASPSCR1 ACAA2 MAN2A2 NSUN4 AIMP2 SNRNP200 GORAB PUM2 SAMHD1 PGAM2 ERI3 PPA2 GLOD4 ISOC2 TBL2 SSRP1 TXLNG CHCHD2 ENAH ATAT1 NAA10 GLG1 RPL22 ENO2 AKT1S1 PLXNA2 CTNNBL1 CADPS TRMT61A PHC2 SUCLA2 NPEPL1 FXR2 USP38 CALB1 EPB41L1 VPS37C ARHGDIA RAB24 S100A11 ITGA7 DDX23 NOTCH3 DGUOK ADAM17 MPDU1 WDR37 HLA-C INTS3 PIK3R1 COPRS LIG4 RPL30 RPL7 DDAH1 NR2C2 SLC7A11 ALDH1A1 RPL18 BUB3 FZD7 CENPV DKC1 HNRNPH1 CROCC SH3GL2 PSME3 VAV2 DDX3X RPS27L HNRNPA3 GSTZ1 USP10 HNRNPK POLR3F RBBP7 PELP1 HNRNPUL1 MPC2 MANSC1 RMC1 GARS1 PPP2R5D SCN4B ALDH9A1 ACOT8 SMC1A HSBP1 SRSF6 API5 SAMD8 PPM1B MSH2 TRIM65 DAZAP1 TUBA4A SCYL1 EPHX1 CNOT9 SLC41A3 IFIT2 BROX DCTN3 FOXK1 CUL5 FBXO22 ESD ITGB1BP1 ARHGEF10 FNDC3A YWHAZ KARS1 DOCK3 FAT1 ALDH7A1 NCDN PSPC1 POLR1G RAB23 ADAR PPIG KAT5 ELMOD2 WDR82 TRIM2 ZCCHC3 C1QBP RMDN1 PBRM1 RAD21 SYT1 EPHA3 FAM91A1 SSBP2 HNRNPA2B1 NOP2 RETSAT AMOT SCARB1 H2BC13 MAP2K1 ISYNA1 MTMR2 GPSM1 CAPZB COL6A1 ACACA YIPF3 CCDC12 SH3PXD2B DIP2A RNF13 CADM2 SETD3 DNM1L MTREX HSD17B12 UGDH KLC1 UPF1 ALDH5A1 LANCL2 DNAJC25 CCDC47 RPL15 PTGR2 DEK UBFD1 RPS20 MYO5A MYEF2 USP47 PFKP THOC2 ALDH4A1 TIMM8A DDT ADH5 MSI2 MYLK EIF2B4 CARMIL1 SFPQ LTV1 PPIL2 CREB1 BMS1 RIMOC1 NEDD4L CBR1 MRC2 NAPA AP2A2 KLHL25 SNCA ARHGEF12 DOCK4 HSDL2 P3H3 EIF2A HSPB1 ATP6V0A2 HM13 DIDO1 SMCHD1 MAP1LC3B2 ZC3H7B VKORC1 GGH USP9X NADK2 TAGLN3 ROCK2 RRP7A IPO11 OSTM1 LSM2 CREBBP EXOC2 PTBP1 NHSL1 SYNM AK3 TECPR1 TMEM9B SESTD1 CPVL BASP1 AGO2 STAM2 PRKCE MRPS31 ACO2 HSPBP1 CLCN6 MYO1B SLC25A19 SPCS3 COPS4 NRAS TRAPPC6B PRPF40A ATP1B1 POLE4 MBOAT7 CSTF3 TM9SF3 PLA2G12A NOP58 SRP9 ZNF598 TPT1 HSPA1B GLS DNAJC11 MTMR10 DIRAS2 LAGE3 NRXN1 CD2AP PDPK1 SYN1 RBM22 RHOA BRMS1L ANO10 SMOC1 KCTD17 AQP4 MAPRE3 TYMS GIGYF2 RPL26L1 LMNB2 ATL2 DDAH2 SIN3A POLR3C EIF2B2 ETFA NSF KLHL7 MARCKS SLC39A7 MMAB POLD2 LIG3 TUBB2B GOLGA3 HADH SMIM19 ZFPL1 SLC2A13 SAYSD1 VAC14 DARS2 ATG2B ISCA1 BOLA2 APOE CHD8 WDR5 AHCYL1 SRPK2 ADGRL3 PIAS1 ASNS ARMC6 LPCAT2 YEATS4 PGM2L1 SFT2D1 CAPRIN1 CCDC6 SUPT5H EMC2 UBE2V1 RPS18 PLGRKT ARID1A MRPL54 ZFR TOGARAM2 DHX15 KIDINS220 SF3B1 TDRKH SLC18B1 AGO1 NDUFS8 ITSN1 ATP5ME DNAJB1 GNPDA2 CRYAB PTAR1 CRYZ HIBCH SF3B2 RPLP0 M6PR TOMM70 BMP2K COPZ1 SFXN1 MARCKSL1 ITGAV MEPCE SMARCB1 UTP3 SLAIN1 RCN3 CPT1C CHKA H1-4 ARHGAP1 SMIM7 C11orf68 DGAT1 RAB2A PPM1G ATG4B MICALL1 ACYP1 PPM1E AMPD2 GPC4 ARMC1 H1-5 COPG2 MICAL1 VWA8 PDZD8 RPL3 SYNJ1 NPAS3 ATP5PF AIMP1 RTRAF PPFIBP1 SELENOO PNKP RACK1 COIL NPEPPS EIF4G2 MTTP FRG1

Column: mmc2.xlsx-Table_S3-Unnamed_5
Genes (1927): AKR1C3 FANCI PPP6C MAPRE3 DOCK7 RALGAPB FAM162A DEK DDX23 HPS5 PHKG1 TM9SF2 SIRT1 ERCC4 COQ8B MRPL37 SUMO2 PUS3 SMG8 MMUT CTU1 DDX1 HSD17B7 MVB12A NUDT15 CAND1 MAN2C1 GPD2 TCEA2 CYB5R4 CD320 TAX1BP3 MAPK12 ALDH1A1 RAVER1 PPP1CA ATPAF1 ABCF2 PLCB3 PRMT3 PRPF8 SYNJ1 FKBP3 HUWE1 DPYSL4 MCAM DHX57 GABARAPL2 SELENOW UROS CSNK1A1 NUP43 NRDE2 CELF1 MRPS15 RPL32 CYSTM1 YWHAZ NOM1 INPPL1 CANT1 GAK RFC3 CDH2 FER CXADR GABPA TP53BP1 ZNRD2 NXF1 SRRM1 RPAP1 CDC34 ADCY8 ADD3 GGPS1 NUBP2 CALB2 RBM6 ARL8B PDLIM1 GSTM2 SCAF1 ATP1A3 DPYSL3 PSMD5 MED12 AKT1S1 FKBP14 UFC1 LSS PDE12 DENND6A WDR81 SLC25A14 SEC22B GTF3C3 NPM3 LYPLAL1 EIF4H PLAA ZSWIM8 CAMK1D MRPS7 CTNNA1 PRPF31 SEC24D IFT56 BET1 PARP14 SGPL1 HNRNPDL ZFPL1 NCAM2 PM20D2 EIF4A1 THEM6 ARL1 MED20 CYC1 PDCD2L CSNK2B DTWD2 TBCEL NDOR1 ALDH5A1 COX7C VPS11 LIG4 INTS11 HGH1 TRA2B PLS1 NOC3L ERAP1 HSF1 REEP3 RMDN1 FUBP3 BCR COPS6 PPP3CA ERMP1 SART1 DNAAF5 EIF2AK2 CHTF18 CDK5RAP2 SPAG7 RAB1A COA3 TRMT61A SCN4B ADGRB1 DBI MPZL1 MAN1C1 PIR GEMIN8 SPA17 DCAF1 MRPL11 PNISR GPR107 UBE2N TBC1D8B SNRPA CTU2 COASY HSPA4 ALG13 SEZ6 DNPEP PCBP1 NDUFA10 NIF3L1 ADAM17 EEFSEC SAP18 DDX3Y POP1 AMDHD2 PRKAG1 GNAS PIGT DYNC1I2 VPS26B ELP6 SRSF3 SLTM PACSIN3 BIRC2 LY6H GSK3A PARVA CHPF2 ANP32B PKM RASA3 SQSTM1 SYP VCPIP1 DHX36 ACP2 PAIP1 MAPDA GPX7 TRAPPC4 SERINC3 GRK2 PEX5 DCX FGD3 GMPPB TCF12 HNRNPK TTL NMD3 MYO1E MTCL1 FXYD1 MIMS2 NUP93 GLUL SLC5A6 ARHGEF1 BROX PPP2CA YY1 STXBP3 PELO NDUFA5 EMC9 LRRC1 ANKMY2 TMEM214 ASTN1 DKC1 TXNDC5 MT-ND3 TANGO6 DCAKD POLDIP3 PDCD6 UCK2 HNRNPH1 VPS37A ATP1B1 PSMB1 PPM1F CINP EP400 F3 NADK YARS2 PGLS PLD2 MIPEP RSAD1 MFGE8 TSC22D2 FLOT2 LRPAP1 SPR GOT2 SMG9 SORBS3 TRIM65 CXorf38 PSMD10 ATP5PF SCPEP1 NFKB2 SLC6A9 MARK3 ACTR1A AFG2A NAPRT ZMYM3 CHLSN SSBP3 LRP8 ADO FAM107B TSPAN6 SWAP70 CEMIP2 WDR70 NUP155 RPS23 ZNF598 PSME2 ABRAXAS1 LPAR1 DDX27 NIFK CUTC ALDH16A1 ATP6V1A VDAC1 MVK MICAL1 SRPRB PRKRA COG2 DOCK10 CWF19L1 MTM1 SEC11A VAT1L MAP3K20 SEPTIN11 BOP1 PCYOX1L ENO2 NUDT3 CIAO3 NFKB1 RPAP3 AAGAB NEGR1 DDX18 DCAF11 PLA2G12A SIL1 ARL8A FARSA KPTN MAPK8IP3 DENND2A TMEM65 XTBD1 TMT1B HSPA14 INTS8 CMPK1 KIF5C RALBP1 HIF1AN CLSTN1 RNF40 ZFP91 NDUFC1 LAMB1 ABCB10 TARS2 ZNF24 NUDT10 LARP4 SLC5A3 CTDP1 SLC1A4 EIF4EBP1 HEATR5A PLOD1 RPL19 CLGN FAM120A MEN1 MEPCE YTHDF2 TMEM70 COQ9 STAU2 NOC2L MAPK11 COPS3 PFN2 TMEM231 RPS15 CPS1 COXFA4 DIP2A KIFAP3 HAUS8 MRPL12 TMEM120B PDCD11 NHLRC2 S100A11 TRIM25 CTNNB1 RPL37A DNAJB12 LARP7 TMUB2 SSNA1 METTL15 CCDC102A PDHB RRM2B ITGAV CFAP298 QTRT1 CRABP1 GSK3B PRKCI WBP11 SNX14 UNC93B1 STAMBP BRD7 ACSS2 GLB1 CKAP4 TMOD2 MPG TMTC4 GM2A MAGED4 SACS REXO2 PLCG2 NELFE FDPS PSMD11 RNH1 EMD WDR91 TP53BP2 OXA1L RALA RBFA PDCD10 RMDN3 PPP1R8 SLC1A2 COG4 NUDCD2 TCOF1 TXNDC12 MAP1B NAA25 BASP1 MAP1S TSFM PRMT9 CAMKK2 METAP1 KTN1 ERAP2 HCCS ESD FNDC3A ELOB MAP4K4 RPL8 CLINT1 MAGT1 ATRIP PPA1 CCT2 ERO1B CTBP2 NANS LCMT2 HNRNPA2B1 SETD3 BCAP29 NSMAF CCDC51 PABPC1 KCTD15 PIGO EHD3 ITPR1 ST3GAL5 KIF5A PBX1 ATG13 BRCC3 MYO1B ADCK1 CCDC61 ACAA2 DLD PES1 USP25 THRAP3 EMC6 RPS25 BRAT1 BUD31 PIK3C2B NIPSNAP3A CADM2 BAG6 MSMO1 ZGPAT IGF2R MOGS ELAC2 UBE3C ABCF3 BLTP2 SIPA1L3 DVL2 RARS1 GTF2E2 DDX49 KIFBP RPL15 SLC38A12 IDH3B C1orf50 MAN2B1 TRAP1 CPD TXNRD2 RPS8 CAAP1 BAIAP3 GSTM3 SYAP1 GTPBP6 RASA1 INTS10 RB1 RPLP2 RABL3 ARHGAP18 INA PDK2 PALS1 RNGTT CCDC8 UBA6 WWP2 OS9 HAX1 BPNT2 ALDH2 DCUN1D5 IRF2BP1 PAK1IP1 MRPL54 PGAM1 MAT2A PPP2R1A DNAJB9 VPS51 CPNE3 CDK5RAP1 FNTB RHBDD1 ABHD16A FKBP2 TNPO2 CREB1 PEBP1 ANKRD16 ANP32A LETM1 UBR5 SET CKB GAPVD1 LAS1L STMN2 NCAM1 COX11 TRMT6 LZTS2 NPEPL1 PYCR2 OSTF1 CHERP NUF2 TOR1B ERGIC1 SMARCB1 SIN3A PLP2 TIMELESS ITGA11 UBXN2B CORO2B RPA1 ZC3H7A PFDN4 GNG5 RCC2 BRD2 SLC30A1 AFG3L2 CAD ACO2 CHD7 SLC30A7 AURKAIP1 CALM3 SRCAP PLEKHA7 PARK7 CRLF3 RPS6KA1 PODXL UQCC2 RBM5 NOS1AP RIF1 IGF2BP3 BICD1 NBN CETN2 DBT ZC3HAV1 P3H3 UNC45A RNF167 TNFAIP2 DECR2 MRPL3 MAP3K4 PTAR1 IGFBP5 RBM12 APAF1 GDI2 GPATCH8 CDAN1 PARP1 PNPLA8 GTF2H2 FGD4 LYAR HSPA9 CALU ABI2 PC RNPEP SYNGR1 NPC2 ALG9 AIMP2 PWP2 COPRS RHEB AEBP1 SMU1 ZNF622 DSCC1 ARHGEF40 R3HDM1 SARAF UTP14A CCDC6 S100A13 SENP3 TTC17 MAP2 ALDH9A1 CHMP2A ADD2 ARHGEF2 COPB2 HK2 DCXR FTSJ1 MRPL33 DNTTIP1 PBK TMED9 DDX24 RUVBL2 CRADD REPS1 CD47 AKAP6 PAXBP1 DNAJC1 CDK5RAP3 DNAJC17 IQGAP1 ATL1 WASL JUP SLC1A3 MSH2 MDC1 RPS3 SCLY FARS2 ACOT8 MRPS30 ZC3HAV1L TTC39C TJP2 SLC25A12 DUSP23 CNTN1 KTI12 TBL3 SMS NAGA RPS6KA3 EIF4A3 ABTB2 P3H1 NPEPPS STK11IP MLH1 TRAPPC2L ANO8 HEXB ADCYAP1R1 APOO MTMR1 CDC42BPB SIRT5 ISCA1 TRIM5 PLEKHO2 BCAP31 TBL2 NME4 RBM34 PEG10 RIC8A CHCHD4 EIF2AK4 TPPP3 ARL2BP AMPH ARHGEF10 NDUFAF7 PHF6 SSU72 NTMT1 UBAC2 PAK4 UPF1 SLC15A2 PTBP2 DHCR7 PCID2 SNRPB APC DYRK1A FKBP1A IPO13 GNL3 RPL14 B3GALT6 SLAIN1 C2CD5 EFR3B TRAFD1 ANXA7 BRD8 MCM5 EFL1 GNB1L NFIA PPP4R3B ATP2B4 TGFBRAP1 ILF3 ITGB5 XPC NOMO1 UBA52 TIMM13 HLA-B DPF2 MAPKAPK3 LONP1 MYCBP2 FABP7 DOCK6 ELOVL2 C1orf35 MLC1 DTD1 EDF1 RGS10 GFPT1 S100B POLD2 CHKB ANKRD44 TMED1 PTRH1 P4HB TMEM222 RAB3B RCCD1 POLR3B RPN1 LAP3 CNIH4 RPL21 ZNF451 ITFG2 EIF4E2 STAU1 SEC61A1 TSN DHRS7B RPS20 URB2 DHX40 CALR TWF1 SMPD4 KDM4A POLR1A TPPP NUDT19 DYNC1H1 RRP12 AARS2 TJP1 ASAP1 PRKAR1B KIF13A IRGQ THADA IRF9 BZW1 TFB1M BDH2 PPTC7 TNRC6B MPDU1 TRPT1 MYADM MARS2 LUC7L CHCHD3 TYMS CNOT4 RAD23B XAB2 FBLL1 IPO4 TRMT5 PEX6 CPSF6 RNF25 EFHD2 SAMHD1 TOMM7 SETDB1 ERGIC3 CHCHD2 CORO1B GFM1 COPZ1 COIL GCSH SCD DOP1B WDHD1 CYRIA NFYA TXN2 TUBGCP3 NCAPG2 SLC38A10 PDLIM7 IWS1 PLXDC2 PAPSS2 SLC39A11 JMY C6orf89 SEC24C PAPOLA ATP5PO GMPPA SCAP BLOC1S1 ARHGEF18 NSDHL SMCHD1 STEAP3 MED27 HMGB1 RAB24 PIN1 HMG20B LRRC59 FOCAD BCAS3 PPP4R3A SNPH FKBP11 SESN3 SH3GLB1 HMGCR RPP30 IDH3A POLR3A NUBPL TELO2 GPAM HUS1 AKAP13 IDH3G POLR2H GNPDA1 PDXK NNT LIPA EXTL2 POLRMT MSH3 PNPO WARS1 TSR2 CTNND1 GATM LSM4 PRKACA ZNFX1 MSRB2 ISYNA1 SNF8 POLR2D CUL4B CLPB SLC27A3 KIDINS220 TRMT10A WDR6 TRAF2 EXOC8 PPP3CB IARS2 SLIRP AKAP8 ATOX1 GALNS EIF2B5 RRS1 ATP1B2 PLPBP PRPF6 PQBP1 NAP1L4 MDH2 RFC5 CREBBP CBR3 SUN2 CNOT1 DDX17 NADSYN1 USO1 CEBPZ H1-10 ACOT7 ACBD5 ATG101 LIG3 PITPNA SNRPC LIX1L MAP2K5 GHITM SEMA3A TRABD PI4KB SAP30BP NR2C2AP CCDC90B PLEC HSPA5 LRCH3 SMARCD2 SBNO1 PRKAR2B NUCKS1 PYCR3 DHFR CSTF3 FASTKD2 CCNT1 DCAF16 BCL2L1 RIMOC1 OAT PRDM10 DPYSL2 SH2B1 HP1BP3 LANCL2 HACD3 RTN1 INTS2 DNAJC9 CYP2U1 COPS8 SLC7A11 L3HYPDH TXNDC15 ANKS1A ASCC1 NFYC GLUD1 EPHA2 SLC25A4 CAMK2G DNAJC16 PSPH EIF3I MUL1 MMS19 TRMT2A GNPNAT1 DCLK2 FSTL1 RUFY3 ABAT HPX SMAD1 NUDT16 PSAP PHF3 ATP5MF GALK1 ERCC2 PREPL MRPL22 GNA12 POLB LAMA5 WASHC3 SNRPE EEF1A2 KMT2A RAB6A GNG12 RAC1 POLD1 PPIB DMAP1 STUB1 TBC1D22A MAK16 NEDD4 SELENOO RAD21 RTKN EDC4 KARS1 RPL5 YWHAB PNKP GGCX UFSP2 CARHSP1 RAB3GAP1 MIS12 DDX6 AP3S1 HADHB TDRD7 RAB8B ATL2 SLC75A1 CPSF3 NCAPG SAMD4B TAOK2 RING1 DPH2 TRIM4 METTL1 CNTNAP1 HDDC2 AARSD1 SP8 DEGS1 IARS1 POGK MIOS PRPF3 ACOT13 ZHX3 TEX10 PRMT7 QRICH1 OSBPL9 MED24 TAF6L MEGF9 HMGN1 NBEA CHPF NEIL2 PCYOX1 ACTR5 COA6 CORO7 EDEM3 MDN1 TRIP6 CAB39 RIOK2 GGA2 RPL4 MTERF3 HSD17B12 FADS1 ADAM9 YWHAE EMC3 POLR2J GLE1 CBFB SIGMAR1 CHTOP POLR3E DDX54 PRKCE ACSS3 APIP PXDN FTSJ3 EIF5B LSM14A PSMC6 TASOR NOVA2 RTN4IP1 ALDH18A1 MBNL1 PANK3 SMG1 POLG TECPR1 SUCLG2 DOHH ATP6V0A2 ERLIN2 SETMAR DHX30 NIPSNAP2 PRIM2 IMPDH1 EPB41L5 RPF2 YWHAG RAB9A CEP44 RASSF2 EYA4 MRPS24 ADI1 PCM1 HERC2 BTBD2 SRSF11 GPT2 DPP3 SAMM50 ECH1 ALDH4A1 EIF4G1 H3C1 ING1 KYAT3 UAP1 TMCC3 PLD3 CCNL2 DDX21 EHMT2 EIF2S1 ANAPC1 RNF213 SRRM2 RPL36A LAMP2 FPGS PI4K2A DERL2 PRPF39 ARPC1B G3BP2 HNRNPA1 MAN1B1 OSTC PPIL2 IFITM3 ATP5ME TRAF6 ACOX3 MAP2K6 AQP1 DYM SEC11C VAPB CHCHD1 USP10 GAN RHOA ILKAP MIEF1 GOLGA5 IFIT5 RAB6B TBC1D15 APEX1 ANKRD54 SLC25A20 MTO1 ZNG1B GEMIN4 LUC7L3 STAG2 RRP1B CGREF1 SSR4 ARHGEF4 MAPK14 MAP2K3 PLXNB3 CRKL SZT2 ABHD17A DGUOK DNAJB5 FANCD2 DCTN2 USP16 MAOA PDZRN3 RLIG1 MAP2K1 KAT5 DLL3 TMEM192 BRI3BP SOAT1 CRMP1 PNN ASS1 ARAP1 PRKAA1 KIF2A DNAJB4 FAM20B SMIM19 SFXN4 EXOC3 SYNM TUBB6 PBRM1 RLBP1 MRPL55 TRIP13 CCDC117 PTBP1 MRPL34 PGM2 MRPS18B CDKN1B ALCAM DNMT1 UBR3 PITHD1 FAH XPNPEP3 PACSIN2 FLNB MRPL38 INTS3 NUDT21 TCERG1 DKK3 CDK1 MESD BLVRB NIBAN2 NSRP1 CDC42EP4 SARS2 ACAT1 SNX7 NHP2 TMT1A FXR2 HTRA2 RETSAT BLTP3A MRM3 DAXX PIK3C2A BPHL MANSC1 ATG4C FASN NUP214 FLAD1 SDR39U1 RRP7A PIK3C3 USP9X UTP6 ANKRD50 DGCR8 TWSG1 SNX9 KLHL7 RRP9 EIF3B TRAPPC13 APOE MTHFD1L YAF2 ANAPC7 MRC2 TMEM35A ATP5F1A RRP1 CANX RSL1D1 LTV1 AHCY LRRN1 MB21D2 MED14 RNF14 MRPS22 PRXL2A PDHX GBE1 CFAP410 CTSA SLC13A5 FRG1 SUMO3 TTLL12 CDIPT RPL36 IFT88 RAB18 LRRC41 CCNH IRF2BP2 RANBP10 INTS13 STK39 ABCD3 ATP2C1 ADGRL3 UBA3 PCF11 IRAK1 CDC42 PHYHIPL SEPTIN6 SEMA4C EMC10 NFIC PSMF1 LARP6 EFTUD2 EIF1AD RHOB TADA3 SDK1 KCTD5 FBXO28 EHD1 SGTA RPS2 KRI1 RALGAPA2 NIT2 SYNGR3 OGFR DHX37 PSME4 RARS2 UROD OGT NUMB VAV2 GPX4 RPL7 ADRM1 TRMT112 PGBD5 ARHGDIA RIOK3 TUBA1A GEMIN7 TMEM115 PGGT1B VARS1 COQ6 PALD1 ABHD4 USP40 DENND5A SCAMP3 CD9 MRPS28 NUDT1 NDUFS7 SNX6 SDAD1 GTF3C1 SEC24A ADA SFXN5 DPH1 UBE2S HSPA4L SMC1A UFL1 OXCT1 QDPR MYO9B ZRANB2 CSK FXR1 LMNA LMNB1 YARS1 TMX4 DDX28 PGP MYH9 HAUS4 SLC29A1 SHMT1 UBASH3B PRKCSH CRB2 COG1 DHX38 PCYT1A PYCR1 SLC7A5 PPT1 CDKN2A GK PAFAH2 EIF3G PKN2 TAOK1 MTCL2 H1-2 DHX32 ATG4B ANAPC16 BUB3 RPS18 FOXRED1 AP4E1 NPAS3 POLR2M HIBADH SMC4 NME3 GDAP1 EIF4ENIF1 SVIL GALM SLC35F1 RIN1 KAT2B PHGDH MPHOSPH6 KIAA2013 LSM1 IFT54 SSR1 SEH1L XPO6 VDAC3 SKP1 CZIB ALDH1L2 EGFR NVL MAPK9 MGAT1 ABI1 PARS2 ALYREF DSTN TIMM23 ATP6V0D1 ARHGEF10L PSMB9 DDX19B BBS1 ATP5F1E METAP1D UCK1 INTS15 COX20 RAB30 MAGED1 SEC23B ATP4A SEPTIN7 ZNF512 CUTA WDR13 NOTCH3 SORD INPP1 RNF7 CBX5 COL11A1 KLC1 ALG10 TUBB SLC12A6 BICD2 COPS9 QTRT2 STK10 SMUG1 SMG6 RDX GNE GAR1 CFL1 GTF3C5 AP1S1 S100A9 IGFBP7 CHADL ABHD14B GALNT1 RPS6KB1 SHPK SCFD1 RAB14 AQP4 ANTXR1 TRIM27 GSTZ1 SYN1 NDUFV1 BRF1 SAC3D1 TMEM164 UCHL1 NAA40 RSU1 RBM4 PPP2CB TFAM TRIP4 CISD2 SIN3B PRKAB1 JAGN1 SLC7A6 CRTAP DDOST H1-5 PLS3 CLU GSTCD MID1 AAMDC TARBP1 COX5A HECTD1 PABPN1 CSTF1 GTF2F2 ORMDL1 ZDHHC17 CD63 MRTO4 KEAP1 DAGLB PAM CDK2 NTRK2 EIF2B2 TUBB2B NAA10 EARS2 ABHD13 GUF1 ECI2 PTK7 ACSS1 VWA8 EPHB2 TBC1D20 FHL2 PWP1 RCN1 APOC3 DNAJC21 LNPK FAABTP BIRC6 HTRA1 EDC3 NDUFB3 VPS29 UBFD1 KRR1 USP38 PACC1 BMP2K TTC9C SMC3 NSUN5 DECR1 CDC42EP1 INTS6 SMARCD1 DIS3 SMARCA4 IGFBP2 FUCA2 DPM3 CROT NUDT12 PRDX2 POLA1 SMAD2 SMAD4 SMARCD3 UBE2Q1 DRG1 SLC25A11 SURF2 PRUNE1 PFAS SHC1 SCAMP4 HNRNPL DAZAP1 TBC1D24 PDCD5 CDK13 TUBAL3 QPCTL PEF1 GGH RIDA CDC27 EPHA4 IFI16 ITGB1BP1 GPHRB CACNG7 PRKAR2A CEP131 NTPCR MTHFD1 HSDL1 RFT1 AKR1B1 ACP1 SH3BGRL2 SFPQ WDR26 TSEN15 AKAP17A KDM3B FKBP9 LEMD2 ESYT2 VAMP3 POLA2 LRBA HEATR3 VMA21 SRP68 GMEB1 COQ3 SEC23IP PLRG1 RCOR3 ZNHIT2 CFAP418 RPL23A SURF6 NDUFA12 PFDN6 USP13 TOLLIP STXBP1 SLC25A1 CSRP1 NAB2 DENND4C SYVN1 OPA1 TGFB1I1 COQ8A RWDD4 TOM1L2 GPC1 ARPC2 PAXIP1 SNX24 TBL1XR1 ARL15 HSPA13 PAFAH1B3 ATP6V1C1 INPP5K UXT RAP1B GNA11 TOMM5 DLAT HMOX2 TSPAN11 CDK11B GPKOW GNAO1 CASP7 GDI1 EXOSC6 SMARCC2 ENOSF1 HSP90AA1 CACNA2D1 ZNF511 TLK1 TRIM47 RAB10 THG1L CAMSAP2 SLC12A2 RPS12 ENPP4 FAM120C TRRAP WDR4 ALG1 PDCD2 METTL26 ULK3 FNDC3B ARPC5L HIRA ESYT1 NRXN1 GPCPD1 SLC25A46 ELMO1 NAP1L5 CENPV EIF3C MEIS1 COPA SMPD2 ARF4 VPS8 CLYBL AIRIM GNS AACS TOMM40L DPAGT1 MYBBP1A USP8 BCAN CCDC127 FASTKD4 TSC2 EXOSC9 NOL9 MCCC1 PDIA5 ATG2B HM13 MAT2B AP3S2 LAMTOR5 SAP130 STT3B STX7 MCM3AP HADHA TLN1 SUPV3L1 EEF1A1 GNAQ CTNNBL1 GPHN ESF1 AK6 TOP1 TMEM165 CCT4 SLC25A19 ACYP2 GTPBP1 SKIC2 FOXK1 PDF ARSB PPM1E ANXA11 CHML MICU1 CRELD2 ATAD1 PUS1 DYNC1LI1 JAK1 OTUD7B FTO CYRIB SUGP2 ARHGAP1 RNASEH2A NONO PSMB5 MGAT5 RFC4 FREM2 NT5DC2 SHMT2 UQCRB SRSF9 DRG2 PDS5B ATRN MTHFD2 PSMC4 PUM3 TMA7 ANXA1 DMAC2L NINJ1 ZMYM2 DNAAF2 COX6C TRNT1 MED18 IFI35 COL18A1 VDAC2 DIPK2A TTC13 RCC1 NELFB GLOD4 ALDH7A1 ASPNAT EIF5 CNRIP1 SUCLA2 DIRAS1 NOA1 TUBGCP6 PRPS2 SNRPD1 TRIM9 YWHAQ FCSK COX7A2 GHDC WBP4 RPL9 PSD3 ATP5PD APH1A PCDHGC3 TFIP11 HMGCS1 PTPN2 VPS33B NOP14 MAPRE1 RANBP9 CXCR4 URB1 DUS2 TARS3 MTFP1 INS NT5C3A ATF7IP SETD1A PGM2L1 ZNF316 DPYD UFD1 NAPB EPG5 FAM8A1 NPC1 ATG9A NEK9 MSTO1 EML3 GTF3C2 DTYMK TXNDC17 PPAT ERCC5 EXOSC8 WDR55 WDR77 NFIX EIF2B4 FBXW11 MDH1 GPI BCAS2 MRPL42 PPA2 LMAN2L BMS1 MED11 DSP GATB TES LAMA1 ECSIT PAXX NDUFB6 NOP56 EXOSC10

Column: mmc2.xlsx-Table_S3-Unnamed_10
Genes (1069): TUBGCP5 ADD2 LYAR TMED4 DDR1 SELENOH RAB3GAP2 PITPNC1 NCKAP1 DCAF8 RETREG3 HNRNPA1 PLEC GBA1 CNNM3 TRUB1 CTTNBP2NL GPN2 SACS TAGLN OXSR1 MIF4GD SRP14 HMGB1 LZTFL1 MAN1B1 NDUFB9 FAM3C ERBB4 MYO5A ALDH6A1 RUFY3 NUDT12 CLEC16A TCEAL4 PDHA1 UFC1 GLG1 ATRX CACHD1 ITPRID2 TBC1D17 TLE5 RRP7A TMT1B SLC4A2 GK HMOX1 PRPF40A WDR4 DPP9 FAM89A IFI35 GATM DPH1 BAG3 VPS13C UTP20 ELP4 ENAH PAK1IP1 NAPB ZNRD2 CNTNAP1 F3 RHOC VPS13B TAF6L RAP1B MUL1 PIGU GEMIN5 MVB12B SLC4A7 TES KSR1 ALDH2 RAP2B FAH RRAGB SLC75A1 TJP1 BRD8 RTN4 TOGARAM2 ABCD4 SARDH RFT1 LIFR GLUD1 GDAP1 GRIA2 DCLK2 NEMP1 SLC15A2 WASF2 H1-4 CELF2 ACTL6A STK10 TYMS CCPG1 PSMG1 PCMT1 SLC25A13 SEC24C TRIP13 AP2B1 EXD2 NRDC DDAH1 TRIM26 TXNRD2 COX4I1 CLU RBM14 METTL2B SLC38A7 UQCC2 TTC9C PTPN12 ERP29 COL4A1 PRUNE1 TFB1M CLDND1 DECR2 AKAP13 DNAJB1 ZSCAN18 HACD3 CES2 CLTA SFXN3 LRP8 RFTN1 MAPDA ELP5 EIF2A CDH2 SEC13 IL1RAP SMCHD1 HARS2 PRODH KDM3B TMEM164 PLXNB1 RPF2 EPHX2 LPCAT1 MAPK8IP1 IQGAP1 NOMO1 WDR70 ATL2 ATP6V1A GAN AFG3L2 DCTN5 MYD88 NAE1 UPP1 SLC39A7 RAB21 FKBP11 PEA15 NDRG2 MFN1 HNRNPUL2 SLC12A7 GET4 SERINC1 SLC35F1 WTAP NSF VAMP4 SPARC HERC1 SZRD1 MTOR RUVBL2 PDLIM7 EIF2S3 COL11A1 MRPL55 ICMT MAOA DIP2B DRAP1 LANCL2 ATP13A1 ELOVL2 PPP3CA DIS3L2 TCERG1 PTBP1 WARS1 NANS LIG4 FMNL2 NOTCH3 LRP4 TMCC3 ATRN TOMM22 ELAVL4 TSPAN11 LETM1 COQ6 PRXL2A RFK MIA2 H6PD EHMT2 UTP3 ERI3 RUFY1 WDFY1 DDB1 THADA JPT2 MRPL3 AVEN COQ3 PKN2 PTPN2 ERG28 GTF2I LTBP3 NDRG4 ATG4B CRMP1 ADGRV1 RPL15 TRMT6 MTHFD1 PRKCE SNPH BMS1 PDCL3 CHDH DDX39B UBE2N PFAS PTPMT1 HSBP1 CRADD GALM PPP3CB PUS1 PI4K2A KHDRBS3 SNRPE TRAPPC5 PPM1E SFXN5 JAM3 NPC2 CDV3 DGUOK ADK UFSP2 MYO1E EIF4E2 RPL29 CWF19L1 PPT1 CHPF RPS27 SPAG9 MED18 LAMB1 DPAGT1 ARPC1A ARHGEF10L MRPL4 EXTL3 GLIPR2 CHD6 POLR2D MPV17 SURF6 DIRAS1 GNS PIPOX ARHGEF2 TTC5 NPC1 GMPR RPL37A ARSB COX7A2L XPO7 FLNB CUL4B PCM1 GOLPH3 PIKFYVE FMR1 PRKAR2A RPS27L APOO SLC25A1 CHORDC1 DNM2 ATIC SPG21 GNAO1 AKT1 PLOD2 MRC2 FAM120A ZCCHC8 FITM2 CTR9 PGAM2 ACOT1 RMND1 AFG2B GRIA1 SHC1 PTGES2 DUSP12 FZD3 POFUT2 RALBP1 C9orf40 SOX9 HSDL2 LMAN2 CADM2 CEP290 SEPTIN11 ARHGAP18 UQCC3 ITPKB PGAP1 NCAM2 MYH10 PSMD7 RPA2 ZGPAT NAPA GALK1 SNAPIN PM20D2 FUCA2 NT5C3A TOP1 COPA TJP2 PIGX EMC10 ABCD3 ACSL6 CHKA CLN5 LSM2 EGFR LAP3 TPST1 HEXB NBEA SLC25A11 CUL2 GPATCH8 CXXC1 CBX5 GINS3 BLOC1S1 HLTF DPYD EI24 GYS1 RSL1D1 LDAH DDX19B HNMT PPP1CA GRB2 NUP210 TBC1D22A VCP ITPR1 VKORC1L1 DPY19L3 PEX13 ATP6V0D1 GNL2 PC RCC2 IPO7 TMLHE TLCD3A TPI1 RHOB PLXNA2 FEZ2 COMMD5 UBR5 POMGNT2 IST1 SLC1A4 ENPP4 SLC37A4 EIF3G SLC27A3 LAMTOR3 GGH CCDC127 LAMTOR2 MAP3K20 JAM2 GPKOW SEC24B IFIT2 LIPG PPA2 ARSA HSPA4 LMCD1 NUDT3 RAD21 RPS3 CAMLG CXADR PPP2R5C SEPTIN6 MFN2 WDR12 RPL19 INS CTSA METTL15 SLC30A9 ETFA UNK BYSL SPG11 H1-2 CHD7 DCD MCF2L ATP6V0A1 HNRNPM KCTD17 RSAD1 SYAP1 TBC1D24 SMAD1 ATP6V1B2 PRKG1 PLD2 ATP5MF GLB1 ABCB7 AGPAT3 BDH1 TMUB2 RRS1 ASPH INA RER1 MTG1 RMDN1 PLBD2 RAB9A TRIM2 SMARCD3 TIGAR DHX9 DKK3 RAB11B SLC38A3 ATP11B TM9SF4 ZC3H18 BPNT1 PRRC2C DTD1 NHEJ1 GRIA4 BCAT1 GSPT1 RPS21 SEPTIN10 LONP2 FANCD2 TSFM PDE4B SLC5A3 COPZ1 BANF1 EEF1A2 URM1 PTGR2 CIAO1 ACYP2 CAP2 RP2 EIF3B SLC5A6 MRPL24 TMBIM6 AMFR RRM2B NUTF2 FDX1 SCP2 OAT PSMC1 UCHL5 CPS1 CSNK2A2 GABPA MLH1 HTATSF1 PPIL3 LCLAT1 DHTKD1 TBK1 TMEM126A MYH9 SAE1 PFDN5 FAM162A RAB9B PPP4C CHMP2A SIRPA NAGA FRY PAPSS1 ALDH7A1 RAB7A PLOD1 SSR4 BTBD17 CTSB KIF5C SMARCB1 MTMR2 LUC7L3 ERO1A UBE2S LMNA GNL3 MRPL39 YIPF3 NDUFAB1 CDK9 BPHL BCKDHB SKIC3 NSL1 SLC7A1 RAB3B MRPL44 CHCHD1 STK39 MPDZ SLC25A18 SMPD2 CHCHD3 ITGA7 TARS3 FGD3 GLS CHMP1B RAB11A NFIX PDCD5 BOLA2 IDH3A THOC5 TXNDC9 GSTM3 RETREG1 TRIM36 UBA1 PEX3 MGRN1 XPO1 MSRB2 FAF1 HEXA DCK TMED3 PGPEP1 CLPTM1 GFAP COPB2 EPG5 ARFGEF2 MIX23 CAND1 DKC1 SERPINB6 DGAT1 TSPAN14 CD9 MANEAL PGM1 NUDT1 ABCB8 SMG9 FBXO7 SEPTIN9 HAUS8 DBI KIAA0319L ACTR10 DMAC2L LIPA ARFGEF1 TRAPPC2L CADPS SETD3 ANAPC4 EZR USO1 FAIM ANP32E SLC7A5 PDCD11 USP24 GPD2 ARGLU1 EIF3I WBP2 RAB29 L3HYPDH MEGF9 FCSK RALGAPB EIF1AX AGPAT1 PACSIN3 NBAS SRRT PDGFRA EDF1 SRPK2 RNF121 EPHA3 RPL14 VPS28 ENOSF1 HSPA13 ATAD1 OXCT1 NLRX1 TSN MGST3 RPS23 PAIP2 ACOT9 DDX23 NPEPL1 MAP4K4 SRSF6 PTPRA C19orf12 CSK USE1 EDC3 FNBP1L CRYM CNOT2 ASTN2 DNAJC16 VPS39 NUDT16 HTRA1 TRIM33 GATB ZNF219 TECPR2 PLCG1 MTMR1 SMAD5 TWF2 THG1L GSTM2 RCOR2 MVP TBC1D13 SMC1A NCKIPSD DNPEP NT5C2 NDUFAF3 CNBP SYNCRIP H1-3 CDS2 DCX TWF1 PRP4K ESYT1 SYNM SEPTIN7 TMOD2 U2AF1 URB1 DPP7 CFAP418 ARID1B STAT2 SNRPB VPS26A MAP2K6 AMDHD2 CYRIA ADPGK PNISR IFRD2 PURA ENO2 PLA2G15 ACAA2 SLC25A19 UBE2B DNTTIP1 LGALS1 FABP7 COG7 RPL23 MYO1C SV2A SEC22B RAPGEF4 TRABD AKR1C1 RPS15 CLPP SYNE2 POLR3H MRPS25 PDZRN3 RPS12 PCYOX1 HK2 MGAT1 IRF9 DNAJC11 ERLEC1 RIOK1 BORCS5 EXOC8 GORAB TTC17 SH3BGRL2 MSI2 NUP35 POLA2 DYRK1A ARL8B GMPPA ESD TM9SF3 SYNJ1 YY1 SF3B3 HNRNPC PLCD1 ARB2A CAMK1D IBA57 CALD1 PEX11B TNRC6B CTU2 KAT7 MRPS18B CNRIP1 FKBP3 NUP54 FAT1 VLDLR NUP93 RWDD1 PPWD1 DHRS4 UBE2G1 ACOT8 CPSF1 MAK16 PAIP1 APIP CISD1 LIG3 NUMB PLXNB3 POLR2L BCAN PES1 PPP2CA PBX1 LRP2 DHRS7B YJU2 PIH1D1 ACO2 AIMP2 POP1 ISCA1 AARSD1 CCNT1 SLC1A3 SEC62 SALL2 PHKG1 ZFTRAF1 HSPBP1 ACOT7 NDE1 LARP7 ATG2A CRABP1 PPP1R8 LNPK TOR1A PRXL2B NSMAF BLTP2 ALDH5A1 MAN1C1 GDI1 MED17 PTGR3 VCPIP1 CAPN1 CTNNB1 RMDN3 GNA11 AAK1 WDR55 DHCR24 SNRPA MRPL21 CLCN6 SLC18B1 ACSS1 TMT1A CTNNA1 CCDC102A RPS6KA1 CCDC90B CPSF7 CHN1 SLC61A1 RPL23A MSH2 RPP30 MAP2K3 ANO10 ALDH4A1 UNG GMPR2 DVL2 BTN3A2 GNAQ RHBDD2 LMNB1 SEZ6L GBE1 EHBP1 CMAS AHCTF1 RPS18 C2CD5 MTX2 MACROH2A1 CD2AP NAGLU NOC3L AK3 UBA6 TOM1L1 TWSG1 PRDX3 AKT2 ARL10 TRAPPC4 CTNNBL1 ATP9B UQCR10 MPDU1 RAB14 CNDP2 TRIM24 KLHL25 SUCLG2 IRGQ LRRC8A RPL8 PDIA5 ANXA1 MFGE8 CTH SMAD4 SCFD2 OPA1 RTN1 MFSD1 IFITM3 EEF1B2 LRRC41 YWHAQ ABCB10 NACAD GOLM2 TAPBP NOVA1 GPX8 ELP2 SMIM19 RPS8 NTPCR DOCK3 NOA1 PRKD1 VAT1 DAZAP1 ABAT RLBP1 EIF5A MINPP1 CEBPZ IARS1 SBNO1 KDM1A FAM234A HLA-E UGGT1 CCDC88C MAN2B1 POLR1A INTS11 UQCRC2 RNF41 GFM1 CHD3 EYA4 DPYSL3 PLS3 TXNDC17 SNX15 EMD SMIM7 EMC7 RBM34 SEPTIN5 COPS5 TBL3 MCM2 QKI TRADD DOCK7 NCAPD2 HYCC1 GM2A TSC22D3 GTF2F1 LSM1 PSMA1 SORL1 VPS52 GIT2 PTPN11 NARS2 MYO1B IGF2R DNAJA3 SCARB2 TFIP11 COLGALT2 PPM1B CRYZL1 TXN2 AP2A2 CNIH4 EPB41L3 ATP6V1C1 EXOSC6 RIOK3 B4GAT1 ADCYAP1R1 ANKMY2 ITPR2 RFX3 RBM33 ACADS SESTD1 HAUS3 AGPS HSD17B12 PYGL GMDS ELOB MAPK14 COMMD7 CACUL1 FUNDC1 SAR1B ARIH2 AQP4 CIRBP RAP2C LSM5 SERBP1 DESI2 SRSF7 HUS1 ACBD5 PXMP2 NDUFA10 NDUFV2 MAP4K5 CAMK2B RHOA CARMIL1 GMFB METAP1 HMOX2 HEATR6 TCP1 CRB2 AP1B1 NRXN1 ADRM1 FTO DHRS7 ACSL3 ECHS1 QARS1 USP19 ELMO1 POLR3E MED24 SAYSD1 EIF2S2 HADHB SUCLA2 WASL ECH1 SH2B1 ZFYVE27 C1orf50 SIL1 OTULIN TDP2 ANKS1A LGMN POLDIP2 CPSF3 PANX1 LAMA5 TSPO GATAD2B HDLBP CAPZA2 GPCPD1 EIF3C RIOK2 EXOC7 GOLPH3L

Column: mmc2.xlsx-Table_S6-Unnamed_1
Genes (50): ATXN2L EEF1D CTNNA2 AQP4 GNL1 SLC16A1 TP53BP1 THRAP3 SPTAN1 MAP4 CAP2 ATP2B1 PTPRA CAMK2G MAP1A EML4 MIA3 DPYSL3 REEP1 ATG9A HNRNPA1 TPPP TJP1 SGTA PSMD2 CLASP1 ADD1 SEPTIN2 CNOT12 YBX1 GFAP EDC4 STX1B CDC42EP4 HSP90AB1 TAGLN3 LIMCH1 FKBP15 CLASP2 SH3KBP1 KSR1 MAP2 BASP1 LARP1 ANK2 STMN1 STRN GAPDH EIF4B EIF3B
